Paper: PMC5515205
Gene lists read by software from the paper's tables and supplementary files (Rummagene). Names were converted to human gene symbols, whatever the organism studied; row order is not kept.

Column: npjbcancer20157.nxml--Gene
Caption: to analyze the expression of various components of activin-A signaling pathway. As summarized in **Table 1**  qPCR analysis of normal and breast tumor samples shows that components and regulators of activin-A signaling pathway are deregulated in breast tumorsINHBAINHAACVR2ASMAD2FSTTGFBR3IGSF1IGSF10BMP2BMP3BMP6RGMASMAD1ZNF521GDF10GREMLIN1TWSG1
Genes (16): TGFBR3, INHBA, IGSF1, BMP6, BMP2, TWSG1, FST, RGMA, SMAD2, ZNF521, BMP3, GDF10, SMAD1, ACVR2A, INHA, IGSF10
